Source: Rummagene, which extracts columns of genes from supplementary tables. Genes are given as human symbols even where the study used another organism, and not in the table's order.

Genes (7): B4GALNT2, C1QTNF6, IVL, KLK8, NTSR1, RHOV, TNS4
Column: BMRI2020-1836542.nxml--ID
Caption: and the optimal model was then selected in line with AIC as shown in **Table 2**  The 7 genes in the optimal multivariate COX regression modelNTSR1RHOVKLK8TNS4C1QTNF6IVLB4GALNT2

Paper: PMC7641279
